Gene lists read by software from the paper's tables and supplementary files (Rummagene). Names were converted to human gene symbols, whatever the organism studied; row order is not kept.

Genes (1696): NLK, NAALAD2, METTL1, NSD3, CPT2, GNPDA2, ERCC2, CASKIN2, PARP4, ADCK5, TM9SF3, LIMS1, ADGRE5, GLMN, LSM2, RBM17, DDX21, RTN4IP1, JUP, SLC25A24, NRIP3, DECR1, NOA1, PPIH, MYH11, PLSCR4, ITGA3, PTPRK, AKAP1, EMC8, ACOX3, ADPRH, SANBR, ACSS3, MARCHF5, TPCN1, USP54, HSPA14, ALDH3B1, PARD6B, ADCYAP1, HNRNPC, CELF1, TDRD3, SERPINE2, PSMD13, TLR7, HNMT, RMND1, RNF130, ARFGAP3, DRG2, AP4S1, KLHDC9, API5, NFKB1, TNPO1, KHDRBS2, CACNB2, PURG, GRK5, CEMIP, STN1, SLC38A10, SAMHD1, ABCD1, CDC34, RPS15A, SCP2, WDR74, FXN, TMEM63B, DCTN3, PHOSPHO2, DNAJC13, SMPD2, JAKMIP2, STARD13, FADS2, RAB3IL1, TRIT1, GNS, LRRC1, ITIH1, DNAJC2, PDLIM2, DYNC2H1, CCDC97, INPP5A, ABHD14B, DIP2A, MRPS10, CPSF6, LRCH3, ARFRP1, PSME4, MRPS33, CPEB4, ADIPOR2, MBD2, RPL7L1, DHDH, PALMD, BOD1, NUBP2, ATP23, PRKAG1, FCGR1A, STAT1, PTPRO, RPL23, ST6GALNAC5, RETSAT, C11orf68, STARD5, TSPAN15, XRN2, ADAM9, EOGT, MYO1B, AUP1, CHADL, HABP2, MAGED1, BTF3L4, MTPAP, PPFIBP2, PYGL, WDR4, SLC30A6, CHERP, EPB41L5, SAMD4B, GOPC, IL16, FRMD5, UQCC1, MAU2, PRKRA, HSDL1, RAB9A, ALS2CL, FCGRT, ICOSLG, MINDY1, HPRT1, MSI2, MYD88, LXN, AK6, DAG1, PAPOLA, LIMK2, DTX3, FYTTD1, COMMD6, COPA, CPNE6, PTMS, FSTL4, BPNT1, AP5Z1, SERPINI1, YTHDF2, ADCY6, MAPRE2, LRRC40, DVL1, SPATA13, OSBPL9, EDF1, PMVK, ACE2, PPP1R10, L3HYPDH, ATP13A3, PRMT1, ARL10, GCDH, HERPUD2, DUSP14, EFCAB14, IFT122, ENPP5, ISCA1, CLYBL, NUCKS1, SH3PXD2B, RAB18, ASS1, TK2, PVALB, CXXC1, CAT, GMFG, TFE3, YTHDF3, MAPK1, RMC1, TRNT1, MIX23, TMED8, MCUR1, IVNS1ABP, MED10, NELFCD, MRPL55, SORCS3, DIPK1B, TIMCC, UBE4B, RAB8A, IGDCC4, STAG2, TARS3, ATP11C, PTEN, EIF3F, HID1, ATP8A2, SPRYD4, PXK, ETF1, BCAT2, PHC2, FAIM, TYW1, NR2F1, PPM1L, BRD4, WWOX, GET4, CNOT10, ENPP1, IDUA, GMEB1, UBA6, MRC1, ANKRD46, ATAD1, DHX32, H3-3A, HS1BP3, HIKESHI, MAP3K20, KANK2, MVK, FHIP1B, ACBD5, GAB2, IL1RAPL2, TSSC4, BRAT1, PPFIBP1, TAGLN3, SLC25A44, ABLIM1, RPS11, DHX36, DIMT1, ARHGEF4, NR2C2, CRYL1, POLD1, MTCH1, ARHGEF10L, ATP6V0D1, ELP3, NR3C1, PRPF18, CDK7, PPP5C, ECE1, ADSL, CREM, GNA13, NCK1, EIF5A, SARAF, FNDC3A, IQGAP1, HSD17B12, POLR3F, BTK, NAA25, MPP1, TLR3, TPST1, ENPP4, NT5E, ACSL5, ITGB8, PPME1, SLC39A3, GALNT13, AKT1S1, AP3M1, IFRD1, C5, PRKCH, PRMT9, RUNDC3B, PET117, TMEM47, MOV10, STAMBP, TMEM223, AGA, ANGEL2, NFYC, PPIB, ZC3HAV1, LARGE1, CLIP3, RPS20, CLDN10, DDOST, ELMOD2, COCH, FAM3C, SPPL2A, TYW5, RPS17, MPDU1, CLCN4, WDR33, GORASP1, NMD3, SYNE2, GLCE, DALRD3, PDP2, EEF1E1, FAM151B, ARL5B, NPRL2, LYPLA1, GCLC, FGFR3, NRP1, PPM1J, CASC3, TNS1, CORO2B, SLC25A1, VANGL2, PLTP, SLC17A5, DPY19L1, PTGS1, HEATR1, PCDH19, NWD1, SCRG1, PWP1, FARS2, ALDH1A2, TMEM192, THUMPD3, ACTN4, MEN1, NRAS, LACTB, VCAM1, FMNL2, FSD1L, PIP4P2, STK3, DSTYK, PTS, CTR9, MCAM, KLHDC10, PPP4R1, SLC25A16, ACSL4, NPEPL1, SGCE, ALG13, TBC1D15, PES1, DTYMK, PAPSS2, RGS10, RMDN1, NFKBIA, PMCH, LSM3, EIF3K, STAU2, PABPC1, EXTL3, MBOAT2, RAB12, PTPN1, PKNOX2, FRS2, CFAP300, ACTL6A, RTRAF, NUP88, PSMG2, DAB2, INPPL1, JTB, EMC3, MARS1, IK, NLRX1, SPG21, PXDN, AASS, KBTBD3, ARHGEF1, GOT1, GOLIM4, RPA3, NCOA2, AAAS, NECAB1, CREG1, DCPS, ATG10, SSR4, SYT2, GMEB2, TBCK, PTPRN2, EPHX1, ANKRD29, NDC1, PRKCQ, GBF1, ZMPSTE24, SCO1, UBE2N, MTMR14, PHKA2, CPPED1, POMT1, ALG11, CEPT1, MANBA, RSRC1, P4HA1, ZEB1, MGAT2, DTD2, SVIP, THUMPD1, ANO10, ARF5, RIC3, CPE, NRBP1, SURF6, RPS12, ARHGAP12, SEPTIN10, ELAPOR1, SCYL3, SNX10, DOCK8, PTPDC1, TRMT11, PLEKHA2, UBL5, BLVRB, NMNAT1, KCTD1, CSAD, PLCB3, MTHFS, SLC5A3, ENPP2, ARL3, PDE12, FKBP15, ANAPC4, MTFMT, TREX1, MTX1, EDRF1, NSUN6, CPTP, NOC3L, PRPF31, RRS1, SRP14, MAPK4, NT5C3A, SLIT1, TMEFF1, EPM2A, LRATD1, PLD3, PYGB, EIF4E2, EGFR, DPY19L4, SYT13, ZC3HC1, SHMT2, BPGM, LAMP2, SNX12, RPLP0, COMMD9, MIB1, MACO1, PITHD1, ATXN1, TOM1L1, COX5B, GNPDA1, PCDHGC4, TPPP3, SIKE1, WASHC4, TRIM47, SAE1, MTSS1, B4GAT1, NOP56, PPWD1, SWI5, CTPS2, SNRPA1, GRID2IP, U2SURP, VPS45, DHPS, PURA, BBS5, AGMO, ST8SIA3, DDX5, CRYBG3, ACAD10, RPS23, MTMR6, CRK, MON1B, SRSF11, TEF, SNAPIN, NFIC, LRPAP1, NUP98, PAQR4, OTC, TBC1D17, ARSG, UFC1, RAD50, MAPRE1, ADHFE1, GTPBP4, RPL14, GTF2I, ABCD3, URM1, PRPSAP1, MAN1B1, NMT2, CNN2, ECI2, SEC22A, ALDH2, NIT1, FGFR2, YIPF4, AGO2, PLBD2, ATN1, WAS, F13A1, PHF21B, LAMTOR5, TSLIG3C, TOE1, ATG3, NENF, PREP, ROPN1L, ARCN1, UNK, RAB39B, PRPF38A, HOMER3, PCYOX1L, SEPHS2, DPYD, RPS24, RFC2, RPAP2, GSTM4, HSPB8, CCDC91, PIH1D1, SLC9A1, STK32A, GABRA2, NUDT22, SLC30A3, FAM120B, PLXNB3, SNX13, CBS, HAVCR2, ADH1A, RSL1D1, NISCH, NHSL1, TMBIM6, CPD, PLCE1, PNPT1, MYBBP1A, OSMR, THOC6, KLHL9, ADCYAP1R1, FHOD3, MED16, NUDT7, PYCR3, STON2, GALK1, GSTT1, PAFAH1B3, CHMP3, FASTKD2, R3HDM1, HSPBP1, GAL3ST3, RPL19, TRAPPC11, SEC16A, UBE2J1, PIK3R1, REL, DERA, EIF3L, CRAT, AKR1A1, RHPN2, PNPLA8, PSMG1, ELAVL4, APRT, ITGAM, SNX8, ADGRG1, CSTB, PDLIM5, GCSH, ABHD17B, DDB1, CD109, TRAPPC6B, DCUN1D5, HP, HTATIP2, FDXR, TATDN2, NCBP3, DPY19L3, TBPL1, CILP, ATG4C, CDKAL1, UGCG, PCSK2, IRAK1, MRPL4, IRF2BP1, ARHGAP42, EMC7, PDP1, PSAP, KCTD6, PCDHGA2, DGCR8, HNRNPL, RPL21, SF3B6, KRI1, PPCDC, CASP8, CPSF7, CDC40, RLBP1, NXF1, KDM4A, GIT2, TXNRD3, UBLCP1, CHD3, IDI1, PTRHD1, FAU, SLC22A4, GALNT2, CP, RBM42, SESN1, NOL3, UBC, PSMA4, DCUN1D2, MEGF8, VPS33A, PLXDC2, SNX2, GRAMD4, SH3BGRL, PISD, SLITRK3, RABGAP1L, PML, MRPS17, RXRG, CFAP20, AGL, ALG8, ETFRF1, RDH11, NCF1, RALYL, ATP6AP2, MAST4, SAMD8, SLC25A21, CARMIL1, COG2, TUT7, TMF1, PAFAH1B2, SPIN1, MRPS5, MRPS31, STS, JAK2, SLC30A5, INTS3, NDUFB9, CUTC, PTCD2, GFOD1, HECA, SFSWAP, HDAC2, PTPN3, PCBP3, PLD4, TBCD, TRUB1, CDK17, CETN2, NUDCD3, STK17B, WWC2, ARRB2, USP2, RHOC, SEC23B, BMI1, FES, IGF1R, USF1, PDZD11, LRRN2, HSD17B11, CTNNAL1, CWF19L1, CA2, GAMT, LMAN2L, LRRC49, MDH2, NELFA, PLA2G15, MED15, TCF25, RPS27L, TUSC1, TST, FAM32A, BNIP1, CARHSP1, FBXO4, PLPP4, ELMO1, PCBD2, GALE, TMED5, PPP1R3D, DENND6A, UBXN1, VMA12, PRDM16, BAP1, TCF4, DNAJA4, CASP9, EIF4G3, SELENOM, AKAP11, FRS3, PUM2, UGGT2, SPPL2B, GGA1, RNASEH2B, NDUFAB1, AAGAB, VPS4A, GRB10, PDCD10, IPO13, ATP8A1, HNRNPDL, NSUN2, ELP2, IARS1, ARPC3, PREX2, RFX1, CARD19, PSMD14, PDE5A, RRM1, DRG1, CWC27, P4HTM, EHD2, AIFM2, EML3, ITPR2, YTHDF1, UTP6, PHKG1, PEBP1, SNU13, GABPA, ERICH1, RERG, IRAK4, RGS3, TMEM62, GMPR2, MTMR7, CAB39L, MOGS, CRIM1, TMEM167A, TMOD3, MMD2, NFATC1, PLEKHA3, ARAP1, FAF1, PGM2, TRAPPC9, TBC1D32, POLDIP2, BZW2, COQ10A, AFAP1, RUVBL2, CWC15, PIGB, SAAL1, TAGLN2, SAP18, PDCL3, GALNS, CMIP, AREL1, YIPF1, EIF5, IMPA2, PBX2, MRPS27, DDX28, NAXE, NOVA1, CCT5, SLC25A13, XRCC6, AIMP2, PCM1, ACVR1, EXOSC4, SRPRA, COG3, SERPINC1, UFM1, NOCT, ACTB, DHRS7, BTD, MMAB, SEC11C, B4GALT3, TIMM17B, NAMPT, STRBP, GSTO1, WDR36, GADD45GIP1, CMTM5, GPR107, CZIB, PRDX3, SENP8, PORCN, GNG5, VPS4B, GSTM1, THOC3, LPCAT1, MACROD2, RPS15, DUSP12, AKTIP, ABL1, AGT, RAC2, ASPNAT, RGS9, BLOC1S5, ABHD12, TARDBP, PAN2, XPO4, CHML, TRIAP1, SNX9, HMGCL, CHD2, ZMIZ1, LRRC59, PMS2, TLK1, ATG5, PLCH1, CLCN3, CUEDC1, CDK5RAP3, BORCS8, STT3A, NEDD4, NFU1, MRPL14, ALG5, STX8, PAICS, CTHRC1, PGM5, VPS11, ANAPC2, HSPE1, ACTR5, FBXL20, UFD1, ANKS1A, TERF2, MYORG, VCL, TXNDC5, SGCD, CFDP1, MAP1LC3B, SLC9A7, SUCLG2, RPP14, GNL2, TBC1D10A, BICD1, PGAM5, WDR12, CLVS2, COQ7, APOB, NUP37, CACNA1I, GDPD5, TXNDC12, RABL3, HEMK2, B3GALT6, PCDHAC2, PCBP2, SGK3, VMA22, ASAH1, METTL26, OSBPL2, PTK7, VAT1, SNX18, SETD1B, EDEM3, CSMD3, PUS7, ARFIP1, RAB25, FIP1L1, B3GLCT, CYTH4, EXTL1, U2AF2, CD2AP, PPP6C, ANO1, H1-5, ADAR, MORF4L1, SMARCB1, TNS2, KCMF1, LARS1, GTF2B, CYP20A1, KHDRBS3, FKBP7, RPL35A, SMC2, PSMD10, FBXO10, GMPR, KARS1, VPS16, KXD1, MAPK8IP1, NUP93, SCN4B, PRAF2, TECPR2, NPRL3, KCTD21, CROT, RPRD1A, LRP4, BABAM2, RFC4, HMBS, RPA1, SLC2A1, PFKFB1, NOP14, MAP2K5, UGT1A6, LGALS8, IDH1, PLEKHM2, UFSP2, MRPS25, TGFBRAP1, SH3GLB1, ROBO1, VAC14, MAN2B2, PRKG1, PRDX4, SLCO2B1, PSMD7, KLHL2, TMEM87B, RPL26, PGRMC2, F8A1, GKAP1, CTNNBL1, COLGALT1, RBBP6, RARS2, MAP4K5, FAR1, LRRC8A, ARRDC1, ELF2, SEC23IP, RCC1L, POMK, EIF3E, MRPL51, ACSS1, NDRG4, NDUFAF1, AFAP1L2, TBC1D25, CALB1, WSCD1, COA5, INTS6, QRICH1, FLT1, GPATCH11, UGGT1, KCTD12, DISP2, MED14, ACSL1, GTF2H4, SSRP1, SHPRH, PCNA, TMEFF2, EIF4A3, POLDIP3, KHSRP, DDX23, PTCHD4, GNE, CA5B, TMOD1, WLS, RRM2B, MDN1, TRMU, KLHDC4, SCAP, RPL24, RAPGEF1, RNASEH2A, PDS5A, STXBP2, IMMP2L, TIMP2, PRRC2B, KRIT1, GBP7, RIN3, NUDT16L1, CHAC2, MRPL3, IDS, SIDT2, FDPS, RAB31, MRPL38, ARL6, CACHD1, GRTP1, PNP, TMEM43, HKDC1, GSTM5, RNF112, ERGIC2, MGAT5, ODR4, NTMT1, PGGT1B, XPNPEP1, HACL1, GALNT18, NKIRAS2, BZW1, HARS2, NCBP1, MAPK14, MAP2K6, REXO2, TPK1, TLCD4, NQO2, ABHD17A, SLC35A4, CASQ2, ACADVL, BAG2, PUS1, LECT2, NEK9, RAB17, POU3F3, EGLN1, EPS15, TBC1D22A, NPC1, ETHE1, FUOM, SMAD1, B3GALNT1, ARL2, RBM15B, MMS19, SPON1, SLC35H1, GALNT16, ACVR2A, ARL1, DHCR7, ARB2A, MRPS11, TCP11L1, PANK1, DNAJC3, SLC38A1, EIF2D, SKIC8, KYAT1, TMEM126A, RUFY2, ZNF512, GLB1, CLPX, POLG, BROX, PNMA8A, UBE2E1, PRDX1, CIAO2B, RASA2, NOP2, SOAT1, INTS8, NME3, MVB12A, DPH7, PCYOX1, HEATR6, KCNS2, FAHD1, GLE1, SIDT1, RPS13, CTDSPL, ATG12, UAP1L1, CYP7B1, VAV2, PARVG, PIP5K1A, TXNDC9, UGT8, GAPDH, TRA2B, CLSTN2, TFCP2, DCHS1, BCKDK, TRIM33, INTS13, STK11IP, SEMA3E, F13B, FGF1, TRMT2A, ATP13A1, GNA15, RBM5, LIPE, CA8, SAR1A, PPIF, CHDH, LIPA, LSG1, LARP4B, MAN2A2, PRAG1, CENPV, PHLDA1, MTMR2, PXMP2, ATG7, PEX2, SEC11A, SMARCAL1, NUDT13, FGD5, MTA1, FARSB, SLC25A14, LRRN1, RDH10, PLRG1, TARS2, ITGA1, GANC, UQCRQ, ATL2, SMAP2, PTPN13, TBC1D9B, HHATL, TCP11L2, MANF, ANAPC1, NUDT19, THNSL2, SLC12A9, PTER, RSF1, MACROD1, GALNT1, DNAJC8, TGFBI, MRPL46, DOP1A, MOCS2, OMG, CDK20, NOL6, B4GALT6, AKR1B1, TRAPPC5, CHN1, CELF2, IDH2, PON3, MRPS28, OSTF1, EEF2K, SLC12A4, IFNAR2, SEC24D, NR2C2AP, IFT52, ARMH3, CLCN2, FAM117B, COMMD10, AMBRA1, TBC1D5, GBA1, DR1, EXOSC3, PIR, SETD7, PDCD4, HMGCR, PIPOX, TGOLN2, RPS6KB2, POLB, MRPL1, MRPS34, SMYD3, CASP3, CLN5, NELL2, STK38, FBXO44, USP8, IMPDH1, SLC9A9, BPHL, FBXO2, DNAJC27, LSM7, EIF2B1, LRCH1, USP19, ACTR1B, CTTN, ORC4, SSB, GNG7, PRELID3A, SH3BP4, SV2C, RIGI, PPIA, KIF1C, CCDC25, CACNA1S, DHX15, PTGES2, RASA3, NUFIP2, MRPL44, THEM4, VRK3, NBN, STAM, SLC35A2, CALD1, SNRPA, CAMTA2, SNTG2, GDPD2, ACIN1, GPR183, CELF6, RBM22, MACROH2A1, AK1, PDZD2, TBC1D19, ASCC1, POLR2L, SETD1A, CSNK1A1, ECHDC1, EXTL2, GPRASP2, EIF2B2, ROMO1, PARG, NCSTN, KCNN3, MAGED2, PHPT1, THYN1, NSDHL, EIF3H, NAGA, CALU, NUP205, TTYH3, NGEF, ABHD6, GTPBP8, NUTF2, TSLIG1, PCDHGB6, GULP1, STAM2, NANS, DDX17, RMDN2, MTM1, MRPL41, SSR1, ACOX1, MOSPD2, GNA12, IRGM, CTBS, UEVLD, PTAR1, CDH19, FEZ1, MKRN2, PKN2, IST1, CYB5D2, GSTA4, COX5A, AGPS, MAP4K4, RALGPS1, CHMP1A, SERPINH1, SAMD4A, ALDH1L2, TMUB1, RHOT1, ABCG1, TRIM26, CLEC16A, MBD3, WASHC1, GTPBP1, OXSR1, RALY, WDR19, VRK1, LZTR1, RBMX, CCS, RNASEL, RAP2C, PIGG, SNRPB, STK4, MSL3, MSH6, G3BP1, CLIC4, ELOVL4, RBM14, NIBAN2, DPH6, VPS35L, ANKMY2, CNOT9, RSPH9, RDH5, SDHD, BPNT2, RELN, MICALL1, PHF3, SKP1, GBP2, CAMKK2, ASL, METTL16, UBAP1, TPMT, RIC1, FAXC, AGK, RETREG1, GAR1, ITM2A, RPS26, GNG12, DOHH, FLAD1, CLASP2, NAB2, CTPS1, FTO, WDR45B, AK7, SPTLC2, SEMA5B, ITFG1, ITGAV, DNAJC19, TAGLN, DNAAF5, SMG7, MAP3K11, DNAJC24, PRDX2, MRPL40, NAPEPLD, SBF2, CCDC90B, KDM1A, PTP4A3, METTL9, KCTD8, MINPP1, FLII, CA13, GPR37L1, DMAP1, SLC35A1, GLDC, RAP1GAP2, DEF6, CNTN6, WDR91, AGAP1, CHIC2, XDH, FAAP100, HDDC2, LAMTOR3, SMIM23, GJC2, ARHGAP27, FUNDC2, TSR1, DDX49, NUDT18, HCK, HSD17B7, TLCD1, MTA2, HNRNPF, RACK1, UBE2K, ERI3, EEPD1, ARL6IP1, RIN2, AGO3, GARNL3, MEMO1, SH3KBP1, DKC1, RAB37, GALNT17, CCDC141, SMU1, THEM6, AMT, MRPL19, RBBP4, PSMB9, MOCOS, PGRMC1, SYNDIG1, POLR1C, RPL35, FUBP1, MRPS2, PPP4R3A, COQ8A, SEC62, GALNT14, BYSL, TPI1, ARHGAP18, TRMT10C, IPO11, SMARCA5, EIF4ENIF1, PTBP2, DIS3L2, PLGRKT, CNPY4, PPP4R3B, CRKL, MINDY3, CAPN1, COXFA4, TIFA, CD74, PBX1, INTS10, RAD23A, UPP1, LAMTOR2, LYN, SCFD1, HTATSF1, IFT88, YIF1A, PI4K2A, PTPRJ, ADA, ATP13A2, MYEF2, MCMBP, TMEM67, MFAP4, FAT1, PAK1IP1, DHX35, PNPLA6, MTREX, TIMM13, ACP2, MAPK3, HYKK, BOLA1, MTSS2, PHYH, TEX2, SLC7A1, HSPB1, NQO1, CLN8, ATP7A, SNX11, ASAH2, GFUS, RPL29, PEF1, SLC25A29, RNF114, MRPL37, PIGU, SYT16, PGAP4, SRI, RABGEF1, ACSF3, NT5C2, PLD2, LSS, COMMD7, NDUFB3, PCDHA12, GCA, MFGE8, FOXK1, GAPVD1, MED17, RIPK1, PCTP, MT-CO2, PPP3CC, THOC1, OLFML3, CUX1, IFT74, MTMR9, AKT2, MICU2, MFAP3, RASGEF1A, EIF2A, EFTUD2, ACSL6, UQCR11, ARHGEF17, ZMIZ2, EEFSEC, PHKB, ITCH, DDX42, DEK, PRKCZ
Column: ADVS-12-2409318-s002.xlsb-TableS22-Unnamed_11

Genes (168): VKORC1L1, AAK1, TOMM40L, NOVA2, HFE, NAA50, CMC1, SLC25A11, COA7, ELOB, PLD1, RPL34, PACC1, CRELD1, KCTD18, ST3GAL2, DNAJC10, RP2, TMEM11, NSMAF, CDC42EP2, CFL1, UBE2I, RPL23A, H1-0, CUTA, PCP4L1, NPL, NOS3, MRPL11, HAPLN1, ABLIM2, TAF5, APOOL, TMEM184B, MRPL15, H4C1, BCO2, PRCP, CCNC, FEN1, SHB, RPUSD2, SOD2, MTIF3, SRP9, CSGALNACT2, RPS4X, AQP4, WDR18, CHID1, MEIS2, TMEM135, MRPL16, TMEM240, NDUFAF3, RPS19, KYAT3, BPTF, FCHSD2, FGGY, TIMMDC1, MPPED2, PRDX5, HLCS, CORO1C, MEIG1, RER1, STAT2, DCPH1, FABP3, FOXJ3, FNBP1, MRPL13, ENPEP, PPCS, RPP40, RPL17, H6PD, ATXN10, TRAPPC2L, SCCPDH, RPLP2, AVEN, NUBPL, NOC2L, RPL7, RASSF5, RALGAPA2, COX6C, HARS1, RPL27, CCNK, AMZ2, MEX3B, RPL11, DNAJC1, SH3BP5L, CDC23, SMC6, SLC25A20, PCDHGA9, ARRB1, RNASE4, EIF3I, SF3B2, KLHL14, ARSB, PALLD, MRPL27, BRK1, RPS16, ALDH5A1, CDH4, NBEAL1, NIPSNAP1, PHYHIPL, PCDHGA10, ENDOG, DICER1, PLPP1, UNC119B, RPS10, SLC27A1, GPAT4, MRPL10, RERE, DDX1, POLE4, RAI14, HAGH, RAB14, GTPBP10, ELAVL2, SQLE, RPL37, PPP1R2, USP12, ENOPH1, WDR70, MRPL20, CMTM6, RPL28, DMAC2L, SPHK1, ETFB, MRPL12, POGLUT1, EEIG2, DESI1, ACOT13, RPS25, SRM, MVD, ACP1, H2AC20, H2BC21, DSTN, RO60, CPEB3, RSPRY1, STOML1, ZFYVE21, NDUFS8, WDR45, GK, MRPL49, CBX5
Column: ADVS-12-2409318-s002.xlsb-TableS22-Unnamed_12

Genes (77): DPM1, TPGS1, GLUL, SRCIN1, YIF1B, TPD52L2, PSPC1, CMPK2, CAPN5, HNRNPM, PRMT5, POLR3D, BABAM1, ITIH3, NAA20, TFG, CLDN1, TMEM41A, VPS25, SLC22A2, CHAMP1, RRP1, NAA16, STK32C, ELOC, PLEKHB1, AFG2A, PAQR6, EIF3A, IAH1, COL14A1, PGLS, TSR2, TRAM1, FKRP, EML2, GOLT1B, STUM, CLUH, FHDC1, SYTL4, DCXR, RPL32, PTPRA, RNPEP, PLA2G4A, VTI1B, POMP, ZNF281, CDAN1, RGP1, RPL27A, PCNX4, SNRPE, SPARCL1, KBTBD4, ANP32B, TTC33, COIL, SERPINB9, UXT, MYOF, RAB33B, STAU1, VPS29, ELP1, PSMB3, STEAP2, PRKD1, ACAA2, SPR, SLC13A3, CSTF3, SH3PXD2A, FBXO22, ACO1, TAF9
Column: ADVS-12-2409318-s002.xlsb-TableS22-Unnamed_13

Genes (103): RMND5A, HEATR3, LAMC1, GRK3, POLR3E, PDLIM3, KCNB1, ZDBF2, RINT1, STING1, TMEM161B, UNC13B, MRPS15, DENND4B, PPAT, KCNA1, GOSR2, ADCY3, TSPYL5, MRPL45, RHBDL1, MFAP2, TSPAN9, GBE1, TMEM178B, ZGPAT, TNIK, SLC25A42, WDCP, CRNKL1, PRRT1, DNAJC12, CAMK2G, NDUFS5, TANGO2, CCDC127, TBC1D10B, LETMD1, ASPHD2, CEP97, ACOT8, RGS7, WIPF2, PDXK, ARHGEF9, SIK2, VEZT, LRFN4, GET3, PPIC, TRPC6, TNRC6B, CLVS1, PPP1R16A, MGRN1, SMPD4, MTCH2, SLC13A5, CHGA, DYNLRB1, MOXD1, WDR77, CSNK2B, DOK7, PYM1, NTNG1, SOWAHB, FKBP2, STIM2, CHST1, TUBGCP6, POLRMT, AK5, PPTC7, TRA2A, RGS7BP, USP15, SEMA4F, NATD1, LHFPL4, MAP3K7, ARC, TRABD, TNIP1, SLITRK2, PPP2R2C, OSBPL7, DCAF6, PLEC, DHX8, COQ4, PPM1B, TPBG, OXNAD1, GPLD1, ABHD17C, APBA3, PANX2, PLCD3, SH3GLB2, ST3GAL5, SYNPO, ARPC4
Column: ADVS-12-2409318-s002.xlsb-TableS22-Unnamed_14

Genes (477): NID2, PDE8B, C2CD5, ANKRD13D, MICAL3, SH3RF1, ARMC1, ANKHD1, DMXL2, TYRO3, NUP85, KSR2, HTT, PRMT8, GMPS, PEAK1, CYP2S1, CHPF, DOC2B, ACAD9, ARVCF, ULK1, KCNMA1, GTF3C5, TANC1, DMXL1, SUSD5, FAM171B, NCAM1, CAMSAP1, GAD2, OSBPL6, RASAL1, DENND6B, KALRN, CLIP4, SIGMAR1, GNB5, SYNPR, TOLLIP, LINGO1, SYK, CPNE5, ACACA, DAGLA, NSMF, LYRM7, RYR2, DIAPH1, ARFGEF1, TTC7B, NDN, ATP1A4, CRYBA4, GABBR1, LURAP1L, TBC1D9, RAPGEFL1, NCKAP1, AP2S1, PPOX, MTOR, ABCA7, TNPO3, SHANK2, RPL6, CPB2, SLC1A6, TRHR, ELFN1, TAMM41, REPS1, AGTPBP1, JPH3, PDLIM1, ADORA2A, TPH2, PCSK1, SACS, CUL9, ELP6, GRIN1, MED24, FCSK, TMEM186, RALGAPB, DAAM1, TIAM1, MAT2B, LAMA1, XPO7, INF2, MOSPD1, KCNC2, SLC60A1, EXOC8, PPP1R16B, SLC41A3, GTF2H1, KCNQ2, MATR3, NEGR1, BRINP3, SHANK3, TSC2, NEO1, ARMC9, TUBA4A, GLS, SUPT6H, GRIA1, AHI1, PNOC, CASD1, KIF2A, HECTD1, SLC5A6, GRIA2, SLC25A23, PGBD5, USP35, VMA21, MT-ND1, MADD, PSD2, NUDCD2, CARMIL2, RAB11B, HDAC4, EPHB2, RALGAPA1, ASTN2, NR2F6, SYT7, SEC61A2, WIPI2, MIF, ANAPC7, DLAT, GRHPR, SHC3, PRR36, IL1RAP, CIT, MAP3K9, SGIP1, HACD3, CAMSAP2, PLXND1, NUDCD1, RAPGEF5, MAGI2, FAT3, GPC4, VARS2, HECTD4, KSR1, ARNT, LRSAM1, SEPTIN6, CNNM1, APBA1, OSCP1, ABHD11, AP1B1, REPS2, ABCG2, DNM1, C1orf35, LINGO2, KDM4B, PTK2, COL18A1, APBB1, CCDC88A, CUL2, ZMAT3, MAST1, GRIN2A, NCKIPSD, TFB1M, KPNB1, USP9X, PRPF8, HYPK, SLC25A27, TMEM132D, LRRC8C, FAM81A, ARAF, FOXP1, SDK2, TBC1D24, KANK4, STRN, DOCK4, TTBK2, STK24, DHRS13, RASA1, ABTB3, VPS51, DNM3, SHANK1, COPS4, PRKCB, RAPH1, ABCC10, ZFYVE1, HSPA1A, PSMA6, STMN3, TMEM33, GJB2, STRN3, RICTOR, DLGAP3, TRRAP, ADGRB1, BRINP1, PDE1A, BRPF3, RELCH, CDC73, YJEFN3, SPA17, NNT, BRAF, TMEM68, GUCY1B1, PTK2B, PIGQ, EI24, RGS6, H2AX, LRCH2, GRIN2B, LAMA4, TOMM7, MT-ATP6, SCN10A, EHD1, GPM6A, ITPR1, COPS2, SEZ6, GNPAT, ACOT9, CBARP, PRKAG2, ODAD4, HEPH, RAB3IP, PCID2, MEAF6, WDR7, DDX46, SKIC2, KLHL29, DNAH10, SLC25A22, SLC1A2, HERC1, BFAR, HAP1, GTF2F2, TNK2, NWD2, SGSM1, SLC4A1AP, ARMCX3, ITSN1, KATNB1, LRRC24, EFR3B, OGFRL1, NR4A3, STAB1, KCNA4, AGPAT1, CSMD1, MAP3K4, PAF1, CNTFR, DBH, XPO5, TMPPE, PRKCD, SYPL2, SLIT2, PIKFYVE, TLN2, ABCC8, CKAP5, PRPH, CHRM3, GRAMD1B, TMEM14C, RHOB, LRIG2, CDC27, GIGYF2, CAND1, BCKDHB, MIF4GD, LPCAT4, RTN4RL2, AP2B1, DNAJC28, NPR1, MSTO1, ALDH1B1, DGUOK, CYFIP2, PAK4, GPD1, CXADR, HGH1, MCM3AP, CNR1, VPS13A, USP22, FLRT1, SLC2A3, KIF5C, AP3D1, UBE4A, C2CD4C, LRFN1, EIF2AK4, ASPHD1, GDE1, NECAP1, LMOD1, BAIAP3, NSUN4, DOCK10, ATCAY, GRID1, ADCY8, NSF, GRM2, TUBB, UBE3C, KCTD4, ADCY1, AHCTF1, KIF5A, TTBK1, SART1, ANKS1B, PRKCI, PHIP, ACAP3, CTBP1, PDCL, NGRN, ANKFY1, TESC, GRM5, VILL, SH3BP5, PDZRN3, AP2M1, IL17RA, TDP2, PDZD8, CNTN3, GPR158, PRKG2, L1CAM, PPP3R2, VPS33B, VAV3, PLCB1, USP34, TUBA1C, GPHN, NCOA7, ERC2, WBP4, TDG, DCP2, KIT, DYNC1H1, SIN3A, DOCK1, ANKRD28, DNM1L, PEX12, SLC22A23, TOMM22, STRN4, AGFG1, GRM8, COPS5, MLST8, TMCC2, MAP3K12, IMMT, HECW2, KCNC1, SCAI, TRIM3, CRYBB1, NAT10, DCN, CLMN, CNNM4, TRIM32, MRTFA, AP2A2, ARL6IP5, NEFM, KCTD13, PFKM, BLTP3B, SRGAP1, DCUN1D4, CACNA2D2, IQGAP2, DYRK1B, SLC27A3, MALSU1, RAB11FIP2, IFFO1, TNFRSF21, ECEL1, GABRB3, CTC1, UBE2A, MSRB2, DOC2A, IPO5, CIAO3, UBR3, NPTN, URI1, PRKCG, APMAP, RYR3, NRBP2, PTPRE, NBEA, SYTL2, MRM1, PIP4K2A, CSE1L, SYN1, ARHGAP35, NOP9, KCNAB3, DENND5B, HDAC10, HSD11B1, SUN1, NT5C3B, HYCC2, TGFB1I1, PACS1, KRT10, MPP3, SLAIN2, ITPK1, TRIM9, SNX19, SLC35E1, SACM1L, ABCB10, MTHFD1L, TOGARAM1, MRS2, UBE2M, MAL2, CYLD, HRAS, GRM7
Column: ADVS-12-2409318-s002.xlsb-TableS22-Unnamed_15

Genes (886): ABAT, SIPA1L3, SPAST, MAPK10, SEPTIN5, KCNA6, ARMC8, LTN1, TUB, REEP6, SULT4A1, AIFM3, RRN3, NFIB, NAV3, PAK5, ZC3H7B, PEX3, RNF123, METAP1, GNG13, SYT17, MTMR3, PRXL2A, RAPGEF4, COQ8B, TCP1, GPHRA, GNL3L, GRM4, DDX25, ATP5PF, TBC1D8, SPATA2L, BBS7, NDUFA6, MME, LRFN5, ZFAND1, TRIM37, AKAP6, UBASH3B, DPP10, SYAP1, RPAP1, GRIK3, OCRL, GGPS1, PLEKHG5, CDK18, MARK1, SEPSECS, GPATCH8, CDK5, STK38L, GSTA1, CIRBP, TMEM178A, ARMCX1, CHL1, APBB2, HMGCS2, OSBPL10, LYST, ARID4A, SCYL1, PPIL6, RAB23, IDH3A, ADCK1, CDK4, SLC25A51, EPHB6, CDH6, STRIP1, PPID, CEP131, RBCK1, GABRG2, RBBP7, SUGP2, CARM1, GABRA5, SMS, SLC7A14, CRB2, CAB39, HDAC11, CDH8, RDH13, MT-CYB, ROGDI, CTNND2, DDX59, WSB2, MIMS1, HAX1, UBE2R2, ISLR2, NAA30, CSNK1G1, CDK16, LYPLAL1, BRD8, PATJ, CCT7, TTC3, TSPOAP1, CACNA2D3, NDUFA10, TEFM, VPS37A, GRID2, FAM184A, RAB26, GGA3, NAPG, PPM1K, DIRAS1, LMBR1, YOD1, CISD3, MYCBP, PLCD4, LHFPL3, UNC45A, KAT7, DCUN1D1, PELO, MTMR1, CA4, WRAP53, ELP4, ACTR3, COPB1, IDH3G, COX15, LPGAT1, PTDSS2, PDE3A, TBC1D8B, PYGM, NIPSNAP3B, ATP4A, ATP2A3, CBLB, EIF2B3, CASP6, KCNAB1, TBC1D7, PKP4, HSP90AA1, UPF2, ARF6, SLC5A7, KIF21B, RANBP17, REEP5, INIP, NCDN, AKAP10, BTBD10, GSTT2, GTPBP3, CSHL1, SLC25A19, SMG5, PDCD6, LRFN2, EMX1, MTHFD2L, TRAPPC14, TTC5, POGZ, UNC5A, LRP6, HEXD, ATG4D, DGKI, UBXN2B, ENPP6, DSCAML1, SLC6A6, CBLN4, TRPC4, SLC25A5, ASNS, ELP5, CYCS, BET1, CFAP54, USP24, FAM13C, MAGEE1, NBAS, INPP5B, ECPAS, TRAPPC10, BRINP2, MAP1LC3A, SCN3B, MRAS, TBL1XR1, TRIP12, BRD9, CD276, DARS2, MAP3K21, NPHP4, SNRK, MRTFB, MAN2A1, XPNPEP3, DYNC2LI1, TUBB1, RWDD2A, TUBB2A, DHX16, NUP210, ZNF703, SEC23A, RPUSD4, METTL13, HSF1, CSMD2, CLEC2L, LAMC3, CASTOR2, RABGGTB, CUL4B, CDK5R2, GEMIN5, SYP, RPP25, LURAP1, YRDC, ARHGEF28, SLC25A4, FHIP2B, IQCB1, PKIA, COMMD2, EML4, ARMC10, MPRIP, SYT6, ZBTB16, THRA, NDUFB6, MARK4, FBXL18, GID8, INPP1, CDC16, PTPRM, INTS9, NPLOC4, CABP1, MTTP, G0S2, SLC24A4, CALCRL, BCLAF1, PPP2R5D, WARS2, SDR39U1, MT-ND4, SORBS3, UBQLN4, PODXL2, LDHD, GET1, MEF2A, PIGK, MARK2, TAOK2, TOX, MAP2K4, CADPS2, RALBP1, ARL4C, IWS1, PLXNA3, ARHGAP23, NME1, AMIGO2, SHISA4, UBXN8, STRADA, SCN2B, DUSP22, EXOC6B, RAB1A, POMGNT2, MT-ND5, STIM1, MBLAC1, FAM131A, NTPCR, IDH3B, HDHD2, OARD1, WDR20, DTNB, PCDHA1, ALG3, NUP43, HSPA4L, LIN7B, CDS1, COQ6, PHF8, SLC7A10, CLDN12, HSPA12B, RTN4RL1, GPN1, SUCO, IQSEC1, VWA5B2, AP3S2, VPS53, MOB2, MAP9, AUH, AP3M2, COL4A2, PICK1, MAPRE3, MPV17L, ZNFX1, PRMT3, TUSC3, ATAT1, PSMC2, ANKRD44, AP4E1, SLC75A1, TTN, UBP1, GGCT, R3HCC1L, TH, EFNB2, AKAP8, USP46, NAA35, C3, SNX32, HMGCLL1, COX7C, TSC22D1, ATP5MC1, LRRC8B, FADS1, MYRIP, IGSF1, ZSWIM8, UNC119, RFK, SIN3B, MED23, CSNK1G3, LYSMD1, PRPF40B, ANKDD1A, MTHFSD, GPAM, TANC2, EMC1, P2RY12, KCNT1, PIK3C3, SNX14, FKBP9, NDST1, TTC27, ZER1, PDS5B, TPRG1L, CHRNB2, TIMM44, UBE3B, NPTXR, ATP5PO, MAOA, TKFC, NUP133, SHF, LRRTM3, MARK3, KDM5A, USP11, C1QL3, LRRC57, SCAPER, ITSN2, GFRA2, USP29, EXOC5, RAP2B, PLXNA4, EIF3M, EHHADH, LAS1L, HOMER1, AMACR, USP31, OTOF, MINK1, RAD23B, HHIP, BBS1, PNKD, CEMIP2, IMPDH2, RFC3, PCDHGC3, MPV17, CADM1, TRIM23, SPCS1, TBC1D14, SCN8A, TIGAR, ZCCHC18, RPS6KA1, AKT1, GUF1, TSEN34, UNC80, DLC1, NID1, INTS11, PSMA1, MICOS13, PRPF40A, TAF1, HCFC2, RAB28, DENND1A, LRRC73, UCKL1, MT-ATP8, MKLN1, RADIL, SLC25A15, AFG1L, ABI1, SORCS2, RTN1, ATP2B3, TIPRL, CCM2, CNOT1, ZNF148, WDR47, TBC1D23, TMCC1, FAM234A, PELI2, OLFM3, BRD2, CCDC85A, STK25, TUBGCP3, SLC39A10, LIFR, SP3, DYNC2I2, SEPTIN9, RXRB, TGFBR1, GLRB, RAB27A, ATPAF1, OTUD1, CNRIP1, GRIP1, FLRT3, RAP2A, NEDD4L, DNAL1, MPC2, LRRC4C, GTF3C4, CNNM2, CRPPA, HDAC5, FPGT, PHF20L1, ERGIC1, NF2, EIF4G2, SMARCAD1, ST7, MATN2, PSMC5, GNA11, RGS17, ARAP2, YME1L1, GRIN3A, FMO5, CDH1, RGMA, PPP2R5B, MTR, SDHAF2, SERPINB8, DDHD1, NDUFAF6, AP1M1, MIPEP, PIK3C2A, ABHD4, ZFTRAF1, ROBO2, ALDH1A1, NKIRAS1, PTCD3, RPS6KA4, KCNJ16, RNMT, HSD17B13, NUP107, NEK1, CSDC2, PIP4K2C, ZWINT, MTRF1L, SMNDC1, SLC22A6, RAB10, PICALM, CDK5R1, UCHL5, GAS2, MATK, FBXO42, EIF3D, BCHE, LRRTM4, STARD7, IFT140, PRUNE1, MICAL2, TTPAL, DUSP3, BGN, ARHGEF18, MRE11, ATP5MJ, RAB40C, ASCC3, KCNJ13, AP1S1, TMEM263, SLC4A5, DCLK1, WDSUB1, FLRT2, UBTD1, TOP2B, MON2, PCBP4, ZBTB18, RGS14, PPP1R7, SMG1, SVOP, SLC4A3, SHISA7, MEF2D, TAX1BP1, VIPAS39, RNF220, ANKRD49, SMPD3, TELO2, STAC2, ADGRB3, GRIP2, NUP153, COG8, SLC36A2, CISD2, PPIP5K1, UTP15, GRM1, PFDN6, SH2B1, TUBGCP2, SLC39A11, KCNH3, AMIGO1, XKR4, DZIP3, LDHA, MT-CO1, ATP6V1C1, XPO1, DLGAP4, RHEB, MAPK8, HCN3, MYO5B, ADARB1, ATP5MG, ECD, STK26, SEPTIN12, OPCML, MCTP1, KLHL42, PRKACA, ABCB7, DCLK2, CRACR2A, SMARCA1, TMEM245, BCAS3, TIMM22, SMAP1, DPH1, WDR17, OTUD3, PTPRG, ITGB3, PLK2, TBL1X, AGTRAP, CD99L2, ISLR, IKBKB, DCUN1D3, SLC66A2, COG7, SLC6A3, LRPPRC, OTUB2, LMF2, SUMO3, ZNF532, NDUFS7, AKT3, VPS9D1, ELAC1, CTNNB1, ARID4B, MAP7, BMAL1, KIF17, INPP5J, AP4B1, MRPS35, RWDD1, TMEM167B, RRAS2, AHDC1, FGD6, REM2, ANKRD34B, ULK2, IL18, UBR1, ATP2B2, PDZD4, SMPD1, PGAM2, SEL1L, BNIP3L, TINAGL1, NDUFAF4, CTBP2, PAPOLG, TUSC2, SLC8A3, AP1G1, LRRTM2, MCUB, SYTL5, ABHD13, FIBP, CNTN5, PCBD1, ARHGAP1, TESK1, NXPH3, WRNIP1, ERCC1, MTFP1, SYMPK, FRMPD1, IRGQ, DPYS, XKR7, ADAM22, NAT14, ARHGAP33, ITIH2, ULK3, KCNA3, SEPTIN11, EFR3A, TUBGCP4, NFIX, RCOR3, GSDME, WDR82, DAP3, DENND5A, ARHGEF7, POLR2G, MPC1, GRAMD1A, MYPOP, RANBP6, AOC3, TOR1A, OCIAD2, DNAH9, EGR3, PARL, WWP2, RUNDC1, XPOT, AP3S1, ATXN3, URGCP, JPH4, ATP11B, KDM2A, KCTD16, GRM3, RABGAP1, CYP4X1, MFSD6, GABRD, NPTX2, PIGT, CCT2, WDR35, TPGS2, MIGA1, GCC2, CNOT4, CUL5, PDPK1, KCNQ3, NCALD, ADI1, SLC61A1, HCN4, CABIN1, TSFM, SYT3, FAM171A1, ZNF280C, ERAL1, UBE2G1, HGFAC, PDGFRA, GPX3, NDUFA12, G3BP2, MPPED1, TTC39B, HEATR5B, ANKRD34C, FBXL2, HDAC9, APC2, CAVIN2, FGF12, LRRTM1, CORO2A, CNTNAP3, NT5M, TRAF7, SCAMP5, HERC3, CPNE9, LGI1, ESAM, ABHD10, RTN2, SURF1, PDE6D, PGPEP1L, LGALSL, ALG1, PGS1, DDX41, TAF7, FRMD4B, TTC38, AVL9, RABGGTA, NOL9, CBR4, TMEM65, YTHDC2, PHKA1, RAP1GDS1, MEST, FRMPD3, RAPGEF6, WDR54, GNAZ, PELP1, SLITRK1, ABLIM3, GABBR2, RAN, KCNK4, NUP160, CAPN7, GSTZ1, NXPH1, CHMP7, FAAH, GABRA3, MACIR, ARL15, BSDC1, RPP38, BIRC2, NTNG2, WDR73, RAP1GAP, TRAPPC4, RIN1, UNKL, DDX20, ARL5A, JAKMIP1, CDA, METTL17, NDUFA9, YARS1, SYNGR3, PEX14, NEU1, EIF2B5, TMEM259, HECTD3, KLHDC8B, SLC9D1, RAB3GAP2, OBI1, ITGB1BP1, RGS12, CHMP5, UBR4, LONRF2, MAPK9, LMF1, CCT6A, STRIP2, SAFB2, RGS20, PTPN9, FBXL4, SDHC, BCKDHA, FN3KRP, UVRAG, SLC9A2, DLD, MXRA7, MTA3, KATNAL1, ITIH5, PDK2, IPO4, WASL, LPIN2, LEMD3, SGTA, HDAC6, COX7A1, KPTN, SPAG1, PCDHGA7, GOLM2
Column: ADVS-12-2409318-s002.xlsb-TableS22-Unnamed_16

Genes (155): GNB2, HERC4, DPH2, USP7, VPS13D, ERBB4, NT5C, RPRD2, RETREG2, SLMAP, KHDC4, GALC, ANLN, ZBTB20, SORBS2, IDE, TRMT1L, HM13, CD38, GDA, NPHP1, NPR2, FGG, HELZ, FEZ2, SLC25A40, ABCC5, APOA1, ANO6, DYRK1A, PDE7A, ACTL6B, CSNK1E, ACE, MRPL35, SLC4A8, TMEM260, SNF8, SLC29A1, CPNE2, GK2, ACACB, TOR1B, GDPGP1, DRAP1, KPNA2, PHF2, ARPC1A, ALG10B, PTCD1, NAAA, SLC30A1, NYAP2, TBC1D13, WDTC1, UQCR10, RANGAP1, TCF20, HRG, IPO8, PGAP1, ANKRD13C, RPS9, PKD2, ARNT2, RCOR1, ESD, PCDHB11, ALB, TSPAN18, CPNE7, PPP1R12B, TUBA8, CDR2L, FBXL16, TTC4, INPP5K, ZNF483, THADA, SHISA9, APPBP2, NRXN2, ZNF598, SHD, CRYM, PM20D2, CPT1C, QPCT, HPX, DDX50, SECISBP2L, NPEPPS, PLXNC1, FMOD, HDHD5, BAZ2A, ZSCAN26, UBL7, QTRT1, UBAP2, DYM, MGST3, FRY, ATP6AP1, PROM1, PZP, LYPLA2, INPP5E, OTUD4, CX3CL1, ASB6, MPHOSPH8, NELFB, MAPKAP1, PUSL1, CREBBP, PSMF1, IFT56, PFKFB4, GLO1, SMYD5, MCAT, GC, NME7, REEP1, HNRNPA1, SCN7A, RPS6KC1, ZMYM2, TMEM145, FHIP2A, DDT, CEP120, RFX3, AARS2, SOX5, CYFIP1, TPP2, MAGEE2, TRAF6, IGSF3, PLG, SLC38A5, SORCS1, LRTM2, FBXO30, DFFA, RALGPS2, VLDLR, SAMM50, ENTPD2, GPKOW, KCNH7, DCP1A, MAP7D1
Column: ADVS-12-2409318-s002.xlsb-TableS22-Unnamed_17

Genes (19): HDHD3, MTCL2, TMEM132B, AKAP9, BTBD2, XRN1, POLR2M, CMTR1, GPC3, COG1, BBS9, FAM20B, CDIPT, GSS, PPP2R5A, PCYT1A, HABP4, TMX4, PCF11
Column: ADVS-12-2409318-s002.xlsb-TableS22-Unnamed_18

Genes (105): PRPF38A, BUD31, LSM3, ZMAT2, TRA2B, SRSF6, SNRNP27, SF3A3, THOC2, RBM22, THOC1, SLU7, CDC5L, HNRNPM, SF3A2, SF3B1, U2AF2, HSPA8, SF3A1, SMNDC1, DDX42, SNRNP70, PRPF31, SNRPE, CTNNBL1, PRPF19, PPIE, SNRPB, PRPF38B, DHX38, DDX23, PPIH, THOC3, ACIN1, SNRPA1, HNRNPU, PRPF6, SNRPD1, DHX8, LSM8, LSM6, SRSF4, LSM2, TRA2A, LSM4, SRSF7, LSM5, SNRPD2, EFTUD2, SF3B4, MAGOHB, CDC40, PLRG1, FUS, XAB2, U2AF1, HNRNPK, SF3B2, AQR, HNRNPA1, SRSF5, SRSF1, DHX16, NCBP2, TXNL4A, PRPF40B, DDX39B, PRPF40A, SNRNP200, RBM25, PUF60, HNRNPA3, SF3B6, SRSF2, DDX5, SRSF3, SNRPG, TCERG1, SRSF10, PCBP1, CWC15, BCAS2, EIF4A3, SNRNP40, ISY1, SNRPD3, DHX15, DDX46, RBM8A, SART1, ALYREF, RBMX, USP39, SNRPC, RBM17, HNRNPC, PRPF18, NCBP1, SF3B5, SF3B3, SNU13, CRNKL1, PRPF8, WBP11, SNRPA
Column: ADVS-12-2409318-s002.xlsb-TableS26-Unnamed_1

Genes (9): HEXB, HEXA, GLB1, MAN2B2, FUCA1, MAN2B1, FUCA2, AGA, MANBA
Column: ADVS-12-2409318-s002.xlsb-TableS26-Unnamed_3

Genes (55): NDUFV2, NDUFA10, CYC1, COX4I1, COX6B1, ATP5F1D, NDUFB1, ATP5MF, NDUFAB1, NDUFA5, ATP6V1A, NDUFA13, NDUFV1, COX6A1, COX4I2, ATP5PF, COX5A, PPA2, COX5B, NDUFS1, UQCRB, ATP5PB, NDUFB10, NDUFA2, ATP5F1B, NDUFS2, NDUFB3, UQCR10, NDUFA7, ATP5F1A, ATP5PO, NDUFV3, UQCRC2, NDUFC2, NDUFA11, COX7C, NDUFS8, NDUFS4, ATP5PD, UQCRC1, NDUFB6, COX15, ATP5MG, NDUFB7, ATP5ME, SDHA, NDUFA9, NDUFB4, COX6C, NDUFA3, NDUFA8, NDUFB5, NDUFB9, ATP6V1E1, SDHB
Column: ADVS-12-2409318-s002.xlsb-TableS26-Unnamed_5

Genes (14): DDOST, MAN1A2, SRD5A3, STT3A, DOLK, ALG8, ALG3, GANAB, TUSC3, RPN1, RPN2, STT3B, MAN1B1, ALG5
Column: ADVS-12-2409318-s002.xlsb-TableS26-Unnamed_7

Genes (35): GRM3, PLCB1, GRIK5, PRKCG, HOMER2, PPP3CA, SLC1A6, SHANK3, GRIK3, GRM2, GRM7, GRM5, HOMER1, GRK2, CACNA1C, GNG3, PLCB4, SLC1A3, DLG4, SHANK1, GRIN2A, SLC17A7, SLC1A2, GRIA3, GRM1, PRKACA, GRIN2D, GRIN3A, PPP3R1, GRIK2, ADCY1, SLC1A1, SHANK2, GRIA4, GRIN1
Column: ADVS-12-2409318-s002.xlsb-TableS26-Unnamed_9

Genes (48): RIMS1, ATP6V1E1, STX3, AP2B1, STX1B, SLC6A9, SLC1A6, CLTA, SLC17A6, SLC1A1, CACNA1B, ATP6V1C1, UNC13A, NAPA, UNC13C, SLC1A2, ATP6V1G2, CLTC, SLC32A1, SLC6A4, CLTB, RAB3A, SLC6A2, AP2S1, STXBP1, ATP6V1F, ATP6V1B2, SNAP25, DNM1, CPLX3, DNM3, SLC6A3, SLC17A8, VAMP2, SLC18A3, SLC6A1, SLC6A11, ATP6V1G1, ATP6V1A, AP2A2, SLC6A7, STX1A, SYT1, SLC17A7, ATP6V0D1, ATP6V0A1, ATP6V1D, AP2M1
Column: ADVS-12-2409318-s002.xlsb-TableS26-Unnamed_11

Paper: PMC12120748 (part 9 of 10)
